Paper: PMC11004573
Source: Rummagene, which extracts columns of genes from supplementary tables. Genes are given as human symbols even where the study used another organism, and not in the table's order.

Column: main.nxml-Table_1-Code
Genes (11): F11 F5 F12 ATP5PF MAMLD1 F8 F7 F2 F10 F3 F9

Column: main.nxml-Table_6-Var; main.nxml-Table_9-Variables
Genes (10): F9 F3 F11 ATP5PF F2 F7 F10 F12 F8 F5
